Paper: PMC6090990
Gene lists read by software from the paper's tables and supplementary files (Rummagene). Names were converted to human gene symbols, whatever the organism studied; row order is not kept.

Column: 12915_2018_547_MOESM2_ESM.xls-Integrated-symbol
Caption: We first compared the liver proteomes of young adult, non-breeder, male NMRs (**2**)  Table S2. NMR vs. GP dataset, contains differential expression analysis for proteomic and transcriptomic data and integrated RNAseq proteome analysis of NMR and GP livers. (XLS 4142 kb)
Genes (2391): A1CF, A2M, AADAC, AADAT, AAMP, AARS1, AARS2, AASS, ABAT, ABCB1, ABCB10, ABCB11, ABCB6, ABCB7, ABCC2, ABCD1, ABCD3, ABCE1, ABCF1, ABCF3, ABHD14B, ABHD6, ABRAXAS2, ACAA2, ACACA, ACAD10, ACAD11, ACAD8, ACADM, ACADS, ACADSB, ACAP2, ACAT1, ACAT2, ACBD3, ACLY, ACMSD, ACO1, ACO2, ACOT12, ACOT8, ACOX1, ACOX2, ACOX3, ACP2, ACP6, ACSF2, ACSL1, ACSL3, ACSL4, ACSL5, ACSM1, ACSM2A, ACSM5, ACSS2, ACSS3, ACTB, ACTL6A, ACTN4, ACTR1B, ACTR2, ACY1, ACY3, ADA, ADAM10, ADCK5, ADD1, ADD2, ADD3, ADH1C, ADH5, ADHFE1, ADI1, ADK, ADNP, ADO, ADPRH, ADPRS, ADRM1, ADSL, ADSS2, AFDN, AFG3L2, AFTPH, AGFG1, AGK, AGL, AGO1, AGO2, AGPAT3, AGPS, AGRN, AGXT, AGXT2, AHCTF1, AHCY, AHCYL1, AHSA1, AIDA, AIFM2, AIMP2, AIP, AK1, AK3, AK4, AKAP8, AKAP9, AKR1A1, AKR1B1, AKR1B10, AKR1C1, AKR1D1, AKR7A2, AKT2, ALAD, ALCAM, ALDH16A1, ALDH1A1, ALDH1L1, ALDH1L2, ALDH3A2, ALDH3B1, ALDH4A1, ALDH5A1, ALDH7A1, ALDH8A1, ALDH9A1, ALDOA, ALDOB, ALG11, ALG5, ALS2, ALYREF, AMACR, AMBP, AMDHD1, AMFR, AMPD2, ANK1, ANK3, ANKMY2, ANKRD44, ANO1, ANO10, ANO6, ANP32A, ANPEP, ANXA1, ANXA11, ANXA13, ANXA2, ANXA3, ANXA4, ANXA5, ANXA6, ANXA7, AOC3, AP1B1, AP1G1, AP2A2, AP2B1, AP2M1, AP3B1, AP3D1, AP3M1, AP4E1, APC, APEH, APEX1, APIP, APMAP, APOA4, APOB, APOD, APOE, APOOL, APPL1, APRT, AQR, ARCN1, ARF6, ARFGAP2, ARFGAP3, ARFGEF1, ARFIP1, ARG1, ARHGAP1, ARHGAP12, ARHGAP17, ARHGAP18, ARHGAP35, ARHGAP5, ARHGDIA, ARHGEF1, ARHGEF10L, ARHGEF11, ARHGEF12, ARHGEF17, ARHGEF7, ARID1B, ARIH2, ARL1, ARL3, ARL6IP5, ARPC1A, ARPC1B, ARPC2, ARPC4, ARPC5, ARRB2, ARSA, ARVCF, ASAH1, ASAP1, ASCC3, ASGR1, ASPG, ASS1, ATAD1, ATAD3A, ATE1, ATG16L1, ATG3, ATG4B, ATG5, ATG7, ATG9A, ATL2, ATL3, ATP11C, ATP1B1, ATP1B3, ATP2A2, ATP2B1, ATP2B2, ATP5F1A, ATP5F1B, ATP5F1C, ATP5MK, ATP5PB, ATP5PO, ATP6V0A1, ATP6V0D1, ATP6V1A, ATP6V1B2, ATP6V1C1, ATP6V1D, ATP6V1E1, ATP6V1H, ATP7B, ATXN10, ATXN2, AUP1, BAAT, BAG6, BAIAP2, BASP1, BAZ1B, BBOX1, BCAP29, BCAS3, BCKDHA, BCKDHB, BCKDK, BCL2L13, BCLAF1, BCO1, BCS1L, BDH1, BDH2, BECN1, BFAR, BGN, BHMT, BIRC6, BLMH, BLTP3B, BLVRA, BLVRB, BMP2K, BNIP1, BOP1, BPNT1, BRCC3, BRI3BP, BROX, BTAF1, BTD, BUB3, BYSL, BZW1, C1QB, C1QBP, C1R, C1S, C3, C5, C7, C8B, CA1, CA2, CA3, CAB39, CACYBP, CAD, CADM1, CALCOCO1, CALR, CALU, CAMK2D, CAMK2G, CAND1, CAP1, CAPG, CAPN1, CAPN2, CAPNS1, CAPRIN1, CAPZA1, CAPZA2, CARM1, CARS2, CASK, CAST, CAT, CAVIN1, CBR1, CBR4, CBS, CBX3, CBX5, CC2D1A, CC2D1B, CCAR1, CCAR2, CCDC134, CCDC22, CCDC25, CCDC47, CCDC93, CCS, CCT2, CCT4, CCT5, CCT6A, CCT7, CCT8, CD14, CD36, CD81, CDC37, CDC42BPB, CDC5L, CDC73, CDH1, CDH2, CDH5, CDIPT, CDK5, CDK7, CDKN2AIP, CDO1, CDS2, CELF1, CERS2, CES1, CFB, CFL1, CFL2, CGNL1, CHD4, CHDH, CHML, CHMP4B, CHMP6, CHP1, CIAO2A, CIAO3, CIAPIN1, CISD1, CISD2, CKAP5, CKM, CLASP2, CLCC1, CLIC1, CLIC2, CLIC4, CLINT1, CLIP1, CLPB, CLPTM1, CLPX, CLTA, CLTC, CLUH, CLYBL, CMAS, CMBL, CMC1, CMPK1, CNBP, CNDP2, CNN3, CNOT3, CNOT9, CNP, CNPY3, COASY, COG1, COG2, COG3, COG4, COG5, COG6, COL14A1, COL6A1, COL6A2, COL6A3, COMMD1, COMMD10, COMMD4, COPA, COPB1, COPG1, COPS2, COPS3, COPS4, COPS5, COPS6, COPS7A, COPS8, COPZ1, COQ3, COQ5, COQ6, COQ8A, COQ9, CORO1A, CORO1C, COTL1, COX5A, COX5B, COX7A2L, CP, CPNE3, CPOX, CPPED1, CPQ, CPS1, CPSF1, CPSF2, CPSF3, CPSF6, CPSF7, CPT1A, CPT2, CRAT, CRBN, CRK, CRKL, CRNKL1, CROT, CRYL1, CRYZ, CS, CSAD, CSDE1, CSE1L, CSK, CSNK1A1, CSNK2A1, CSNK2A2, CSRP1, CSTF1, CTDP1, CTH, CTNNA1, CTNNB1, CTNND1, CTPS2, CTSB, CTSD, CTSZ, CTTN, CUL1, CUL3, CUL4A, CUL4B, CUL5, CUTC, CWF19L1, CYB5R1, CYB5R3, CYB5R4, CYBB, CYC1, CYP1A2, CYP20A1, CYP27A1, CYP2A13, CYP2B6, CYP2C9, CYP2D6, CYP2E1, CYP3A4, CYP4A11, CYP51A1, CYP7A1, D2HGDH, DAB2, DAG1, DAO, DAP3, DARS1, DAZAP1, DBNL, DBT, DCAF11, DCN, DCPS, DCTN1, DCTN2, DCTN4, DCUN1D1, DDAH2, DDB1, DDC, DDT, DDX1, DDX18, DDX19A, DDX21, DDX23, DDX24, DDX39B, DDX3X, DDX41, DDX42, DDX46, DDX5, DDX6, DECR1, DECR2, DEK, DENND10, DENND4C, DENND5B, DENR, DEPTOR, DERA, DERL1, DES, DGAT1, DGKA, DHCR24, DHCR7, DHFR, DHODH, DHRS11, DHRS13, DHRS4, DHRS7, DHRS7B, DHTKD1, DHX15, DHX30, DHX36, DICER1, DIS3, DKC1, DLAT, DLD, DLG1, DLST, DMAP1, DMD, DMGDH, DMXL1, DNAJA1, DNAJA2, DNAJA3, DNAJB1, DNAJB11, DNAJB2, DNAJB4, DNAJB6, DNAJC11, DNAJC13, DNAJC16, DNAJC2, DNAJC3, DNAJC7, DNAJC8, DNM1L, DNM3, DNPEP, DOCK1, DOCK6, DOCK7, DOCK8, DPM1, DPP3, DPP4, DPP7, DPP9, DPYD, DPYS, DPYSL2, DPYSL3, DRG1, DRG2, DSC2, DSG2, DSP, DSTN, DUSP3, DYNC1H1, DYNC1LI1, DYNC1LI2, DYNLL2, DYNLRB1, DYSF, EARS2, EBP, ECHDC2, ECHDC3, ECHS1, ECI1, ECPAS, ECSIT, EDC4, EEA1, EEF1A1, EEF1G, EEF2, EEFSEC, EFHD2, EFNB1, EFTUD2, EHBP1, EHD1, EHD2, EHD3, EHD4, EIF1AX, EIF2A, EIF2B1, EIF2B2, EIF2B3, EIF2B4, EIF2B5, EIF2S1, EIF2S2, EIF2S3, EIF3A, EIF3B, EIF3C, EIF3E, EIF3F, EIF3G, EIF3H, EIF3I, EIF3J, EIF3K, EIF3L, EIF3M, EIF4A1, EIF4A2, EIF4A3, EIF4B, EIF4E, EIF4G1, EIF4G2, EIF4H, EIF5, EIF6, EIPR1, ELAC2, ELMOD2, ELP1, ELP3, EMC1, EMC10, EMC2, EMC3, EMILIN1, EML1, EML3, EML4, ENDOD1, ENO2, ENO3, ENPP1, ENTPD5, EPB41L2, EPB41L5, EPHX1, EPHX2, EPN1, EPRS1, EPS15, EPS8, EPS8L2, EPX, ERAP1, ERBB2, ERBIN, ERGIC1, ERGIC2, ERH, ERLEC1, ERLIN1, ERLIN2, ERMP1, ERO1A, ERP44, ESD, ESRP2, ESYT1, ESYT2, ETFA, ETFDH, ETHE1, EXOC1, EXOC3, EXOC4, EXOC5, EXOC6, EXOC6B, EXOC7, EXOSC10, EZR, F10, F11, F11R, F13A1, F2, F5, F9, FAAH, FABP1, FABP7, FAF1, FAF2, FAH, FAHD1, FAHD2A, FAM114A1, FAM114A2, FAM120A, FAM120B, FAM162A, FAM234A, FAM3C, FAM50A, FAM91A1, FARP1, FARP2, FARS2, FARSB, FASN, FASTKD4, FBLN1, FBP1, FBXO6, FCHO2, FDFT1, FDPS, FECH, FERMT2, FERMT3, FGB, FGD4, FGG, FH, FHL1, FIP1L1, FKBP10, FKBP15, FKBP1A, FKBP3, FKBP4, FKBP8, FKBP9, FLAD1, FLII, FLNA, FLNB, FLOT1, FLOT2, FMO1, FMO3, FMO5, FMR1, FN1, FNDC3A, FNTB, FOCAD, FPGS, FRG1, FRMD8, FRYL, FSCN1, FTCD, FTL, FUBP1, FUBP3, FUNDC2, FUS, FXR2, FYCO1, G3BP1, G3BP2, G6PD, GAK, GALE, GALK1, GALM, GALNS, GANAB, GAPVD1, GART, GATM, GBA1, GBA2, GBE1, GBF1, GBP6, GC, GCA, GCAT, GCC1, GCC2, GCKR, GCLC, GCLM, GCN1, GDI2, GDPD1, GEMIN5, GET3, GFM1, GFM2, GFPT1, GFUS, GGA1, GGCX, GGT1, GHITM, GHR, GIPC1, GIT1, GK, GLA, GLB1, GLDC, GLO1, GLOD4, GLOD5, GLRX, GLRX3, GLRX5, GLS, GLTP, GLUD1, GLUL, GLYAT, GLYR1, GMFB, GMFG, GMPPA, GMPPB, GMPR, GMPS, GNA11, GNA13, GNAI2, GNAI3, GNAQ, GNB1, GNE, GNL1, GNL3, GNMT, GNPAT, GNPNAT1, GNS, GOLGA3, GOLGA4, GOLGA5, GOLGB1, GOLIM4, GOLPH3, GOPC, GORASP2, GOSR1, GOT1, GOT2, GPAM, GPC4, GPD1, GPD1L, GPD2, GPHN, GPI, GPT2, GPX3, GRB2, GRHPR, GRPEL1, GSK3B, GSR, GSS, GSTM1, GSTM3, GSTT1, GTF2I, GTF3C1, GTF3C5, GTPBP4, GYG1, GYS1, GYS2, H1-0, H6PD, HAAO, HACD3, HACL1, HACL2, HADH, HADHA, HADHB, HAGH, HAL, HARS2, HAT1, HCLS1, HDAC1, HDAC6, HDGFL2, HDHD3, HDLBP, HEATR1, HEATR5B, HEBP1, HEBP2, HECTD1, HECTD3, HELZ, HERC2, HERC4, HEXA, HGD, HGFAC, HGS, HIBCH, HINT2, HIP1, HIP1R, HK1, HMBS, HMGCL, HMGCR, HMGCS1, HMGCS2, HMOX1, HMOX2, HNF4A, HNMT, HNRNPA2B1, HNRNPA3, HNRNPAB, HNRNPF, HNRNPH1, HNRNPLL, HNRNPM, HNRNPR, HNRNPUL1, HNRNPUL2, HOGA1, HOOK1, HOOK2, HOOK3, HP1BP3, HPCAL1, HPD, HPN, HPRT1, HPX, HSD17B10, HSD17B11, HSD17B12, HSD17B13, HSD17B14, HSD17B4, HSD17B6, HSD17B7, HSD17B8, HSDL2, HSP90AB1, HSP90B1, HSPA12A, HSPA1B, HSPA2, HSPA4, HSPA4L, HSPA5, HSPA8, HSPA9, HSPB1, HSPD1, HSPG2, HSPH1, HTATIP2, HTATSF1, HTRA2, HTT, HUWE1, HYKK, HYOU1, IARS1, IARS2, IDE, IDH1, IDH2, IDH3B, IFIH1, IGBP1, IGF2R, IK, IKBIP, ILF3, ILK, IMMT, IMPDH2, INSR, INTS1, INTS4, IPO11, IPO5, IPO7, IPO9, IQGAP1, IQGAP2, IRAK4, IRS1, ISCA2, ISCU, ISOC1, ISYNA1, ITCH, ITFG1, ITGA1, ITGA5, ITGA6, ITGA9, ITGAM, ITGAV, ITGB2, ITGB3, ITIH1, ITIH2, ITIH3, ITIH4, ITPR1, ITPR2, ITPRID2, ITSN2, IVD, JAGN1, JAK1, JUP, KANK1, KANK2, KARS1, KDSR, KHK, KHSRP, KIF13B, KIF1C, KLC1, KLHL22, KLKB1, KMO, KPNA3, KPNB1, KRT18, KYAT3, KYNU, L2HGDH, LACC1, LACTB, LACTB2, LAMA5, LAMB2, LAMC1, LAMP2, LAMTOR1, LANCL1, LANCL2, LAP3, LARP1, LARP4B, LARS1, LARS2, LBR, LCLAT1, LCMT1, LCP1, LDHA, LDHB, LDHD, LDLR, LDLRAP1, LETM1, LGALS1, LGALSL, LIG3, LIMA1, LIMCH1, LIMS2, LIN7A, LIPA, LLGL2, LMAN1, LMAN2, LMAN2L, LMF2, LMNB2, LMTK2, LNPK, LONP1, LONP2, LPIN2, LPP, LRBA, LRCH1, LRP1, LRPAP1, LRPPRC, LRRC40, LRRC57, LRRC59, LRRC8D, LRSAM1, LSM12, LSM4, LSS, LTA4H, LTN1, LUC7L3, LUM, LXN, LYAR, LYN, LYPLAL1, LYZ, LZIC, M6PR, MACROH2A1, MAD1L1, MAGT1, MAN2A1, MAN2B1, MAN2C1, MANBA, MANF, MAOB, MAP1B, MAP2K2, MAP2K3, MAP2K4, MAP3K20, MAP3K5, MAP3K7, MAP7D1, MAPK14, MAPRE1, MAPRE3, MAT1A, MAT2B, MBOAT7, MCCC1, MCCC2, MCM6, MCU, MDH1, MDH2, MDN1, ME2, MECR, MED23, MESD, MET, METAP1, METAP2, MFF, MFN1, MFN2, MGAT1, MGAT2, MGST2, MIB1, MICU2, MIEN1, MIF, MINDY1, MINDY3, MIOS, MIPEP, MLEC, MLX, MLXIPL, MMAA, MMS19, MMUT, MOGS, MON2, MORF4L1, MOV10, MOXD1, MPDZ, MPI, MPP1, MPP7, MPRIP, MPST, MRC1, MRE11, MRPL1, MRPL11, MRPL15, MRPL19, MRPL2, MRPL37, MRPL39, MRPL44, MRPL45, MRPL49, MRPL58, MRPL9, MRPS22, MRPS23, MRPS30, MRPS34, MRPS35, MRPS5, MRPS7, MRPS9, MRTO4, MSH2, MSMO1, MSN, MSRB2, MTAP, MTCH1, MTCH2, MTDH, MTFMT, MTM1, MTO1, MTOR, MTPAP, MTR, MTREX, MTSS1, MTTP, MVD, MX1, MYBBP1A, MYD88, MYEF2, MYH10, MYH9, MYLK, MYO18A, MYO1B, MYO1C, MYO1D, MYO1E, MYO5A, MYO5B, MYO6, NAA10, NAA15, NAA25, NAA35, NAA38, NAA50, NAALADL2, NADK2, NADSYN1, NAGA, NAGK, NAMPT, NANS, NAP1L1, NAP1L4, NAPA, NAPG, NAPRT, NARS1, NASP, NAT1, NAT10, NAXE, NBN, NCBP1, NCDN, NCK1, NCKAP1, NCKAP1L, NCLN, NCOR1, NCSTN, NDRG1, NDRG2, NDRG3, NDST1, NDUFA10, NDUFA9, NDUFAB1, NDUFAF7, NDUFB10, NDUFB5, NDUFB9, NDUFS1, NDUFS2, NDUFS7, NDUFV1, NDUFV2, NECAP1, NECTIN2, NEK9, NELFB, NEMF, NF2, NFIB, NFKB1, NFU1, NGEF, NGLY1, NHERF1, NHERF2, NHLRC2, NIBAN2, NID1, NID2, NIPBL, NIPSNAP1, NIT2, NLN, NLRX1, NMD3, NMI, NMT1, NNT, NOL6, NONO, NOP58, NOS3, NOTCH2, NPC1, NPEPL1, NPEPPS, NPLOC4, NPTN, NQO1, NR3C1, NRBP1, NRDC, NRDE2, NSDHL, NSF, NSUN2, NT5C2, NT5C3A, NT5E, NTPCR, NUBP2, NUCB1, NUDC, NUDCD1, NUDCD2, NUDCD3, NUDT12, NUDT2, NUDT21, NUDT5, NUDT9, NUFIP2, NUMA1, NUMB, NUP107, NUP133, NUP155, NUP160, NUP188, NUP205, NUP210, NUP214, NUP35, NUP43, NUP50, NUP54, NUP85, NUP93, NUP98, NVL, OAT, OCLN, OCRL, OGDH, OGN, OIT3, OLA1, OPA1, OPLAH, OS9, OSBP, OSBPL1A, OSGEP, OSTF1, OTC, OTUD4, OXCT1, OXR1, OXSM, OXSR1, P4HA1, P4HB, PA2G4, PABPC1, PACS1, PACSIN2, PAFAH1B1, PAFAH1B3, PAFAH2, PAH, PAICS, PANK4, PAPSS2, PARD3, PARG, PARN, PARP1, PARP12, PARS2, PARVA, PBDC1, PBLD, PBRM1, PC, PCBD1, PCBP1, PCCA, PCCB, PCDH1, PCK1, PCK2, PCM1, PCMT1, PCNA, PCNP, PCYOX1, PDAP1, PDCD4, PDCD6IP, PDE12, PDE2A, PDE3B, PDE4DIP, PDE5A, PDHA1, PDIA3, PDIA4, PDIA5, PDIA6, PDK1, PDLIM1, PDPR, PDS5A, PDS5B, PDXDC1, PDXK, PDZK1, PEBP1, PECAM1, PECR, PELO, PEPD, PEX1, PEX13, PEX14, PEX19, PEX5, PEX6, PFAS, PFKFB1, PFKP, PFN2, PGAM1, PGGT1B, PGK1, PGLS, PGM1, PGM2, PGM3, PGM5, PGP, PGRMC1, PHB1, PHB2, PHF5A, PHGDH, PHKA2, PHKB, PHKG2, PI4KA, PICALM, PIGS, PIK3AP1, PIK3C2A, PIK3C3, PIK3R1, PIK3R4, PIP4K2A, PIP4K2B, PIPOX, PITPNA, PITPNB, PKM, PKN1, PKN2, PKP2, PLA2G4A, PLAA, PLBD2, PLCB1, PLCG1, PLD3, PLEC, PLEKHA7, PLIN3, PLOD3, PLPBP, PLRG1, PLS3, PLXNB1, PLXNB2, PMM2, PMPCA, PMPCB, PMVK, PNN, PNP, PNPLA6, PNPLA8, PNPO, PNPT1, POGLUT2, POGZ, POLB, POLDIP2, POLDIP3, POLG, POLR2A, POLR2B, POLR2C, POLR2J, PON1, PON2, PON3, POR, PPA1, PPAT, PPCS, PPFIBP1, PPFIBP2, PPIA, PPID, PPIF, PPIH, PPIL1, PPIL3, PPIL4, PPM1A, PPM1G, PPME1, PPOX, PPP1CA, PPP1CB, PPP1CC, PPP1R10, PPP1R12A, PPP1R2, PPP1R3B, PPP2R1A, PPP2R1B, PPP2R2A, PPP2R5A, PPP2R5B, PPP2R5D, PPP3CA, PPP4R1, PPP4R3A, PPP5C, PPP6C, PPP6R3, PRDX1, PRDX2, PRDX3, PRDX4, PRDX6, PREB, PRELP, PREP, PRKAA1, PRKAA2, PRKAB1, PRKAG1, PRKAR1A, PRKAR2A, PRKAR2B, PRKCI, PRMT5, PRMT7, PRODH2, PROS1, PROX1, PRP4K, PRPF3, PRPF31, PRPF4, PRPF40A, PRPF6, PRPF8, PRPS1, PRPSAP1, PRRC1, PRRC2A, PRRC2C, PRXL2A, PSAP, PSAT1, PSMA1, PSMA2, PSMA4, PSMA6, PSMB2, PSMB4, PSMB6, PSMB7, PSMC1, PSMC2, PSMC3, PSMC5, PSMC6, PSMD1, PSMD11, PSMD12, PSMD13, PSMD14, PSMD2, PSMD3, PSMD4, PSMD6, PSMD7, PSMD8, PSMD9, PSME1, PSME3, PSME4, PSMF1, PSMG1, PSPH, PTBP1, PTCD3, PTGES2, PTGES3, PTGIS, PTGR1, PTGR3, PTGS1, PTK2, PTPN1, PTPN11, PTPN2, PTPN23, PTPN6, PTPN9, PTPRA, PTPRF, PTPRK, PUM1, PXN, PYCR2, PYGL, QDPR, QPRT, QRSL1, QTRT1, RAB11A, RAB12, RAB14, RAB18, RAB1A, RAB1B, RAB21, RAB24, RAB32, RAB3GAP1, RAB4B, RAB5A, RAB7A, RAB8B, RAB9A, RABEP1, RABEPK, RABGAP1, RABGEF1, RABL6, RAC1, RACK1, RAD21, RAD23B, RAD50, RAE1, RAI1, RAI14, RALA, RALB, RANBP10, RANBP3, RANGAP1, RAP1B, RAP1GDS1, RAPGEF4, RARS1, RARS2, RASA1, RBBP4, RBBP7, RBKS, RBM15, RBM17, RBM27, RBM3, RBM47, RDH10, RDH11, RDX, RELA, REPS1, RER1, RETREG2, RETSAT, RFC4, RGN, RHEB, RHOA, RHOG, RHOT1, RHPN2, RIC8A, RICTOR, RIDA, RIGI, RINT1, RMDN1, RMDN3, RMND1, RNF123, RNF14, RNF20, RNF214, RNF31, RNF40, RNMT, RO60, ROCK1, ROCK2, RPA1, RPA3, RPL10, RPL11, RPL12, RPL13A, RPL14, RPL18, RPL18A, RPL22, RPL24, RPL26, RPL27A, RPL34, RPL35, RPL37A, RPL4, RPL5, RPL6, RPL7, RPL7A, RPL8, RPL9, RPLP0, RPN1, RPN2, RPRD1B, RPS11, RPS12, RPS13, RPS14, RPS17, RPS18, RPS19, RPS20, RPS21, RPS23, RPS25, RPS28, RPS3, RPS4X, RPS5, RPS6, RPS6KA3, RPS7, RPS8, RPS9, RPSA, RPTOR, RRAS, RRBP1, RRP12, RRS1, RSU1, RTCB, RTF1, RTN4IP1, RUFY1, RUVBL1, RUVBL2, RXRA, SACM1L, SARDH, SARS2, SART1, SART3, SBDS, SBF1, SBNO1, SCAMP2, SCAMP3, SCARB2, SCCPDH, SCFD1, SCFD2, SCLY, SCP2, SCPEP1, SCRIB, SCRN3, SCYL1, SCYL2, SDF2L1, SDHA, SDHB, SDR39U1, SDSL, SEC13, SEC14L2, SEC14L4, SEC22B, SEC23A, SEC23B, SEC23IP, SEC24A, SEC24B, SEC24C, SEC24D, SEC31A, SEC63, SEH1L, SEL1L, SELENBP1, SEMA4G, SEPHS1, SEPSECS, SEPTIN10, SEPTIN11, SEPTIN6, SEPTIN7, SERBP1, SERPINB6, SERPINC1, SERPIND1, SERPINF1, SERPINH1, SET, SETD3, SF1, SF3A1, SF3A2, SF3A3, SF3B1, SF3B2, SF3B3, SFXN1, SFXN5, SGCD, SGPL1, SGTA, SH3GL1, SH3GLB1, SHC1, SHMT1, SHOC2, SHPK, SHTN1, SIGMAR1, SIN3A, SIPA1, SKAP2, SKIC2, SKIC3, SKIC8, SKP1, SLC16A1, SLC20A2, SLC22A1, SLC22A7, SLC23A1, SLC25A1, SLC25A10, SLC25A11, SLC25A13, SLC25A15, SLC25A22, SLC25A3, SLC25A46, SLC25A5, SLC26A1, SLC27A1, SLC27A2, SLC27A4, SLC27A5, SLC29A1, SLC2A1, SLC2A2, SLC33A1, SLC35B2, SLC37A4, SLC38A10, SLC38A3, SLC39A14, SLC40A1, SLC67A1, SLCO2B1, SLK, SLTM, SMAD2, SMAP2, SMARCA5, SMARCB1, SMARCC2, SMC1A, SMC3, SMS, SMU1, SNAP23, SNAP29, SND1, SNF8, SNRNP200, SNRNP40, SNRNP70, SNRPA, SNRPA1, SNRPB2, SNTB1, SNTB2, SNU13, SNW1, SNX1, SNX12, SNX14, SNX27, SNX4, SNX5, SNX6, SNX8, SNX9, SOD1, SOD2, SORL1, SPAG1, SPAG9, SPART, SPATS2, SPATS2L, SPCS2, SPG21, SPG7, SPRYD4, SPTAN1, SPTB, SPTBN1, SPTBN2, SQLE, SQOR, SRGAP2, SRI, SRM, SRP54, SRP68, SRP72, SRPK2, SRPRA, SRPRB, SRRM1, SRRT, SRSF1, SRSF10, SRSF5, SRSF7, SRSF9, SSB, SSH3, SSR1, SSRP1, SSU72, ST13, ST6GAL1, STAM, STAM2, STAMBP, STARD13, STAT1, STAT2, STAT3, STEAP3, STEAP4, STIP1, STK38, STK4, STMN1, STOML2, STRAP, STRN3, STRN4, STT3A, STT3B, STX17, STX5, STX6, STX7, STXBP2, STXBP3, SUB1, SUCLA2, SUCLG1, SUCLG2, SUGP2, SUN2, SUOX, SUPT16H, SUPT6H, SUPV3L1, SURF4, SWAP70, SYAP1, SYMPK, SYNCRIP, SYNRG, SYP, SYPL1, TAB1, TACO1, TAGLN, TAGLN2, TALDO1, TAMM41, TAOK3, TAPT1, TARBP2, TARDBP, TARS3, TAT, TBC1D13, TBC1D15, TBC1D17, TBC1D23, TBC1D9, TBCB, TBCC, TBCD, TBCE, TBCEL, TBK1, TBL1XR1, TBL2, TBL3, TBXAS1, TCEA1, TCF25, TCP1, TDO2, TDRD3, TERF2IP, TF, TFG, TFIP11, TFR2, TFRC, TGFBI, TGFBR2, TGFBRAP1, TGM2, THEM6, THNSL1, THOC1, THOC2, THOC5, THOP1, THRAP3, THUMPD1, THUMPD3, TIMM13, TIMM21, TIMM44, TIMM50, TIMM9, TIPRL, TJP1, TJP2, TKT, TLN1, TM6SF2, TM7SF2, TM9SF1, TM9SF2, TM9SF3, TM9SF4, TMED10, TMED2, TMED4, TMED7, TMED9, TMEM109, TMEM120A, TMEM143, TMEM205, TMEM214, TMEM245, TMEM33, TMEM38B, TMEM43, TMF1, TMOD3, TMT1A, TMT1B, TMX1, TMX4, TNC, TNPO1, TNPO2, TNS1, TNS3, TOLLIP, TOM1L1, TOMM22, TOMM34, TOMM40, TOMM70, TOP1, TOP2B, TOP3B, TOR1AIP2, TP53BP1, TP53RK, TPD52, TPD52L2, TPP1, TPP2, TPR, TPT1, TRADD, TRAP1, TRAPPC11, TRAPPC12, TRAPPC4, TRAPPC6B, TRAPPC8, TRAPPC9, TRIM28, TRIM33, TRIM56, TRIO, TRIP11, TRIP12, TRMT1, TRMT10C, TRMT5, TRNT1, TSC22D4, TSFM, TSG101, TSLIG1, TSLIG3A, TSLIG3B, TSN, TSNAX, TST, TTC1, TTC13, TTC33, TTC38, TTC39B, TTC39C, TTLL12, TTPA, TTR, TUBA1B, TUBGCP3, TUFM, TXLNA, TXLNG, TXNDC15, TXNDC5, TXNDC9, TXNRD1, TXNRD2, U2SURP, UAP1, UBA1, UBA2, UBA5, UBA6, UBAP2, UBAP2L, UBE2J1, UBE2O, UBE2Z, UBE3A, UBE3C, UBE4A, UBE4B, UBFD1, UBLCP1, UBQLN1, UBR1, UBR3, UBR4, UBR5, UBXN4, UBXN6, UBXN7, UCHL3, UCHL5, UCKL1, UEVLD, UFC1, UFL1, UFSP2, UGDH, UGP2, UNC45A, UPB1, UPF1, UPF2, UQCRC1, UQCRC2, UQCRFS1, UQCRH, UROC1, USO1, USP10, USP14, USP15, USP19, USP24, USP32, USP4, USP47, USP5, USP7, USP8, USP9X, UTP14A, UTP15, UTP20, UTRN, VAC14, VAMP7, VAPA, VAPB, VARS1, VAV2, VBP1, VCL, VCP, VCPIP1, VDAC2, VDAC3, VPS11, VPS13A, VPS13C, VPS13D, VPS18, VPS25, VPS26A, VPS26B, VPS26C, VPS28, VPS33A, VPS33B, VPS35, VPS45, VPS4A, VPS4B, VPS50, VPS52, VPS53, VPS8, VTA1, VTI1B, VWA8, VWF, WAPL, WARS1, WASF2, WASHC1, WASHC4, WASHC5, WBP2, WDFY1, WDFY3, WDR1, WDR11, WDR12, WDR26, WDR36, WDR44, WDR45, WDR5, WDR6, WDR74, WDR77, WDR91, WFS1, XDH, XIAP, XPNPEP1, XPNPEP3, XPO1, XPO4, XPO5, XPO7, XPOT, XRCC5, XRCC6, XRN1, XXYLT1, XYLB, YARS1, YARS2, YKT6, YLPM1, YPEL5, YTHDC2, YTHDF3, YWHAB, YWHAG, YWHAH, YWHAZ, ZC3H11A, ZC3H14, ZC3H15, ZC3HC1, ZFR, ZMPSTE24, ZNF512, ZNF638, ZNFX1, ZNRD2, ZPR1, ZRANB2, ZW10, ZYG11B, ZZEF1
